Source: Rummagene, which extracts columns of genes from supplementary tables. Genes are given as human symbols even where the study used another organism, and not in the table's order.

Genes (7): IGFBP4 BMP7 TGFB3 AREG FGF4 HBEGF PGF
Column: 41598_2020_Article_71419.nxml--Growth_factors_analysed
Caption: of 40 growth factors from different families and with different function were quantified (Table **1**)  Growth factors quantified in L-PRF secretomes at days 3 and 7BMP5PROK1SOMAIBP3CSF1RPDGFATGFB1FIGF

Genes (8): IGFBP6 NGF NTF3 KITLG VEGFA FGF7 HGF BDNF
Column: 41598_2020_Article_71419.nxml--Unnamed_1

Genes (7): GDF15 KDR NTF4 EGF FGF2 IGF1 KIT
Column: 41598_2020_Article_71419.nxml--Unnamed_2

Genes (7): FLT4 INS GDNF BMP4 TGFA IGFBP2 EGFR
Column: 41598_2020_Article_71419.nxml--Unnamed_3

Genes (7): PROK1 PDGFA TGFB1 VEGFD BMP5 IGFBP3 CSF1R
Column: 41598_2020_Article_71419.nxml--Unnamed_4

Paper: PMC7471699
